Paper: PMC8593045
Gene lists read by software from the paper's tables and supplementary files (Rummagene). Names were converted to human gene symbols, whatever the organism studied; row order is not kept.

Column: 41598_2021_1366_MOESM3_ESM.xlsx-Sheet_1_-_overlap_1-Unnamed_1
Caption: genes expressed in the transitional state cells are activators of neurogenesis. Analysis of module **1**  Supplementary Information 3
Genes (478): AANAT ACTC1 ADGRB1 ADGRD2 ADGRF3 ADPRHL1 AFAP1 AFDN AFF3 AGAP1 AGO1 AKAP5 AKAP6 AKNAD1 AMBP AMER2 ANKEF1 ANTXR2 AP1AR ARHGAP15 ARHGAP21 ARMH4 ARPP21 ARRB2 ARX ASCL1 ASIC1 ATOH1 B3GAT2 B3GNT8 BAZ1A BCL11A BCL7A BEND4 BHLHE22 BLACAT1 BTBD17 BTBD3 C11orf87 C1QL3 C1orf21 C20orf202 C3orf70 CACNA1A CACNA2D3 CACNG3 CALB1 CAMK1D CAVIN4 CBFA2T2 CBFA2T3 CBLB CCND1 CCND2 CCNJL CDH12 CDH15 CDH24 CDH7 CDKN1C CEACAM1 CECR2 CELF4 CEMIP2 CERK CFLAR CHD7 CHRNA1 CHRNA3 CHRNA5 CHRNB4 CHST11 CHST2 CHST8 CILP2 CKB CLMP CLVS1 CMIP CMTM7 CNGA3 CNGA4 CNTN2 COQ8A CORO1C CORO2B CPLX3 CPNE9 CRYBG3 CTNND2 CYYR1 DACT3 DCC DCDC1 DCTN1 DEPDC7 DIRAS2 DISP3 DLGAP1 DLK1 DLL1 DLL3 DLX1 DLX2 DLX5 DLX6 DMBX1 DNER DNMT3B DPYSL4 DSCAML1 DUOX1 DUSP26 DUSP4 EBF2 EBPL ECEL1 EFS EHHADH EIF1AY ELAVL2 ELAVL4 ELP4 EMC10 EML5 EMX2 ENC1 ENPP4 EOMES EPB41 EPHA10 EPHA5 EPHB1 ESRRA EVX1 EVX2 EXOC3L1 EYA2 EZR FAM107B FAM221A FBXW10 FEV FGF19 FHDC1 FLRT3 FMNL1 FNDC5 FOXP2 FOXP4 FRAT1 FRMD4A FRMD4B FSCN3 FSTL5 FXR2 GAD1 GAD2 GADD45G GAL3ST1 GALNT14 GALP GATA2 GATA3 GCK GFRA1 GFY GIPR GJD2 GLCCI1 GLCE GLUL GMIP GNG4 GNG5 GNG8 GOLGA6L2 GREB1L GREM2 GRIA4 GRID2 GRK3 GSE1 GSX1 HCRT HCRTR2 HELT HES6 HPCA HRC HS3ST4 HS3ST5 HSD11B2 HUNK HYCC1 IER5 IGFBPL1 IGSF21 INSM1 INSM2 INSYN1 IRX4 ISL1 KALRN KAT6B KCNA2 KCNIP3 KCNIP4 KCNK12 KCNN1 KCNQ2 KDM6B KIF19 KIRREL2 KIT KIZ KLF13 KLHDC8A KLHL13 KLHL35 KMT5C LAG3 LAMP5 LBX1 LDAF1 LHX1 LHX5 LIMD2 LMO1 LMO2 LPIN1 LRP12 LRRC42 LRRN3 LYSMD1 MAML3 MAP3K13 MAP4K4 MBLAC2 MCHR1 MCTP1 MEIS1 MEIS2 METAP1D MFNG MIOX MOB1A MPPED2 MYCL MYCN MYO1B MYT1 MYT1L NAV2 NECAB2 NECAB3 NEUROD1 NEUROD2 NEUROD4 NEUROD6 NEUROG1 NEUROG2 NFIB NHLH1 NHLH2 NIN NOXO1 NPC1 NPPA NPTX2 NR4A2 NRGN NRIP1 NRSN1 NRXN3 NTRK1 NTSR1 NWD2 NYNRIN OLIG1 OLIG2 OLIG3 OR2A5 OR9A2 OSGIN1 OTP OXCT2 P2RX3 PACC1 PACSIN1 PAPOLB PAX2 PAX3 PAX5 PAX6 PBX3 PCBP4 PCP4L1 PDE1B PDE3B PDZRN3 PDZRN4 PGAM2 PGRMC2 PHC2 PHF14 PICK1 PID1 PKLR PLEKHF2 PLK3 PLXNA3 POPDC1 PPM1L PPP1R14A PPP1R17 PPP1R18 PPP2R1B PRAG1 PRDM12 PRDM13 PRDM6 PRDM8 PRKCG PRL PRMT8 PROX1 PRPH PRSS33 PRTFDC1 PSMD14 PTF1A PTGER3 PTPRG PTPRK RAB3B RALGAPA2 RALGDS RALYL RASA4 RASD1 RASGEF1B RASGRP1 RBFOX1 RBFOX3 RBM11 RBMS3 RCOR2 REM2 REPIN1 RGMB RGPD2 RGS16 RHBDL3 RIPOR2 RMC1 RND2 RND3 ROBO1 ROBO3 RPH3A RPP25 RPS6KA4 RTP1 SALL4 SAMD3 SCHIP1 SCN1B SCRT1 SCRT2 SDS SEPTIN6 SERTAD4 SEZ6L SGCZ SH3KBP1 SH3RF1 SHD SHF SHISA2 SHOX SIAH3 SIM1 SINHCAF SIX3 SKOR1 SKOR2 SLA SLC17A7 SLC22A4 SLC25A24 SLC2A10 SLC32A1 SLC3A1 SLC44A3 SLC4A7 SLC6A15 SLC6A5 SLC6A8 SLC7A14 SLF1 SLITRK1 SMAD9 SOHLH2 SOX14 SP8 SP9 SPAG9 SRL SRRM4 SST SSTR2 ST18 ST6GAL1 ST6GALNAC4 STAG3 STARD13 STXBP6 SUSD2 SVIP SYN3 SYT2 TAC1 TAC3 TAF4B TAFA5 TAGLN3 TAL2 TBR1 TBXAS1 TCF12 TCF3 TCF4 TCP10L TEAD2 TEX12 TFAP2A TFDP2 THSD7A TLE1 TMEM121B TMEM131L TMEM179 TMEM181 TMEM235 TMEM272 TMEM74 TMPRSS15 TP53I11 TRIM48 TSHZ2 UBE2L6 UBE2Q2 UBE2QL1 UGT8 ULBP2 UNC5A UNC5C UNCX USB1 USP18 USP45 VAX2 VCX VSX1 VXN ZBTB16 ZBTB18 ZEB2 ZFHX4 ZFP2 ZFTA ZNF135 ZNF225 ZNF385D ZNF488 ZNF536 ZSCAN2
